Paper: PMC1183205
Source: Rummagene, which extracts columns of genes from supplementary tables. Genes are given as human symbols even where the study used another organism, and not in the table's order.

Column: 1471-2164-6-99-S5.xls-Summary1-Gene_Name_and_annotation
Caption: sample and 18% were either not regulated or not significant in this experiment. (See **Additional file 5**)  Additional File 5real RT-PCR results  Click here for file
Genes (99): NUDT1, SLC16A1, TRMT11, DNAJB6, LSM3, STC1, CRABP1, FLAD1, CDC7, RAB3B, RPRD1A, PPAT, LEFTY2, UGP2, ZNF43, USO1, SERPINB9, ACVR2B, ASMTL, POU5F1, GCNT2, PIM1, PELI1, UCHL1, PNISR, CDC25C, PODXL, PSMA2, SOX2, CPSF6, HAUS6, ZMYM2, RPL31, DLGAP5, PARP1, LSM6, RBMX, ZNF74, SNRPF, PSMD11, FZD5, THYN1, MTF2, CD24, PTTG1, CXADR, SNRPA1, EIF3E, GFPT2, MIS18A, HOMER1, BMS1, SALL2, SEMA6A, JADE1, PROM1, NOLC1, GYG2, BUB1, SMCO4, ATP5PD, CA14, SNRPD2, GALNT12, PRPS1, JMJD1C, HNRNPC, GULP1, FABP5, UBE2C, MRPL42, MRPS27, DPH5, CKS1B, NIF3L1, SS18L2, CCNC, BMPR1A, PSIP1, IFITM1, CCND1, DNAJB5, SMC6, NASP, CDC123, DIDO1, LSM7, KCNN2, CTH, UNG, SIRT1, PMEL, TNPO3, RNF138, BCOR, TCERG1, HMGB3, PIM2, ACTN3

Column: 1471-2164-6-99-S4.xls-106_Primers-Symbol
Caption: enriched genes in triplicate for expression level changes upon differentiation by real-time RT-PCR (See **Additional file 4**)  Additional File 4RT-PCR primer sequences used. Primer sequences used in real-time RT-PCR  Click here for file
Genes (96): CPSF6, RBMX, SLC16A1, THYN1, SEMA6A, TNPO3, PMEL, GYG2, UBE2C, SIRT1, PIM2, MRPL42, TCERG1, SOX2, MRPS27, LSM7, UCHL1, ZNF74, ACTN3, FZD5, JADE1, SERPINB9, RNF138, SMCO4, PODXL, DIDO1, PNISR, PROM1, BMPR1A, ASMTL, SS18L2, PARP1, MTF2, POU5F1, CRABP1, PRPS1, CD24, CKS1B, HAUS6, EIF3E, RPL31, CDC25C, CDC7, PSMD11, CXADR, ATP5PD, CTH, PELI1, NUDT1, BCOR, CA14, DPH5, SNRPA1, TRMT11, DLGAP5, RPRD1A, GFPT2, PTTG1, USO1, LEFTY2, FABP5, SALL2, UNG, CDC123, SNRPD2, DNAJB5, RAB3B, BUB1, ACVR2B, GCNT2, GALNT12, STC1, HOMER1, NASP, LSM3, MIS18A, KCNN2, PRIM2, HMGB3, HNRNPC, PSIP1, UGP2, CCND1, SNRPF, PPAT, GULP1, SMC6, BMS1, ZMYM2, NOLC1, IFITM1, PSMA2, ZNF43, DNAJB6, NIF3L1, JMJD1C
